Paper: PMC11976965
Source: Rummagene, which extracts columns of genes from supplementary tables. Genes are given as human symbols even where the study used another organism, and not in the table's order.

Column: 44319_2025_406_MOESM10_ESM.pdf-4-Unnamed_0
Genes (6): AIFM1, CHCHD4, COA7, GAPDH, NDUFS1, TOMM20
